Paper: PMC3361028
Source: Rummagene, which extracts columns of genes from supplementary tables. Genes are given as human symbols even where the study used another organism, and not in the table's order.

Column: AMS-8-18542.pdf-1-Gene_names; AMS-8-18542.nxml--Gene_names
Caption: the control group, including 14 proteins that were up-regulated, while 15 proteins were decreased (**Table I**)  Twenty-nine proteins differentially expressed in serum of mothers with DS fetusesA1BGAFMAMBPAPCSAPOA1APOHC4ACFBCFHCFHR1CFHR2CFICLUCPCPN1DESGCGRIN1HPXKLC2LRG1MASP2PEPDPLGRIMS3SERPINA1TFVTNZNF485
Genes (29): A1BG, AFM, AMBP, APCS, APOA1, APOH, C4A, CFB, CFH, CFHR1, CFHR2, CFI, CLU, CP, CPN1, DES, GC, GRIN1, HPX, KLC2, LRG1, MASP2, PEPD, PLG, RIMS3, SERPINA1, TF, VTN, ZNF485
